Paper: PMC10806268 (part 105 of 167)
Source: Rummagene, which extracts columns of genes from supplementary tables. Genes are given as human symbols even where the study used another organism, and not in the table's order.

Column: mmc5.xlsx-h_all_v2022_1_Hs_symbols-Unnamed_374
Genes (521): A1CF, ACD, ACSL6, ACTN1, ACTN4, ADAM17, ADGRA2, ADGRB3, ADGRG5, AFAP1L2, AFDN, ALKAL1, ALS2, AMIGO2, ANAPC1, ANGPT2, ANKRD17, AOC3, AP3B1, APOA1, APOE, AQP1, ARC, AREG, ARHGAP28, ARHGAP44, ARRB2, ASS1, ATF6, ATG14, ATM, ATP12A, ATP1A3, ATP2B1, ATP2C1, ATP7A, ATP7B, AURKA, AURKAIP1, AVPR2, B4GALT6, BAZ1B, BCL2, BCL9L, BCLAF1, BDKRB2, BIRC3, BLVRB, BMP6, BNIP3, BRD7, BTBD7, C12orf43, C15orf62, C1QB, C9orf72, CA7, CABP4, CALM1, CALM2, CAPN3, CARD8, CASP5, CASQ1, CAV3, CCDC88A, CCDC9, CCL19, CCL21, CCL23, CCL4, CCN3, CCNH, CCSER2, CCT5, CD28, CD40LG, CD81, CD8B, CDC14A, CHD7, CHFR, CHMP1B, CHMP4A, CHRNA10, CHST15, CHST2, CIC, CITED1, CKAP2, CKAP5, CLEC2A, CLIP4, CLU, CNOT4, CNOT8, CNTN5, CNTN6, COX4I2, CRTAC1, CTTNBP2, CUX2, CWC15, CYBRD1, CYP4F2, CYP4V2, DCDC2, DDX27, DDX54, DHX30, DHX33, DIP2B, DIRAS2, DKK1, DND1, DPY19L4, DPY30, ECPAS, EFL1, EFR3B, EHD2, EIF4B, EME2, ENPP2, ENTPD7, EPHB1, EPPK1, ERN1, ETNK1, EVI5, EYA4, F11R, FABP12, FAM162A, FAM89B, FAU, FBF1, FBXO28, FCGRT, FDXACB1, FER, FES, FGF13, FGF19, FGF8, FGFR2, FIGLA, FLCN, FLOT2, FLRT3, FMO4, FOXC1, FOXO1, FOXP1, FPR1, FUT8, FXYD4, FYN, FZD5, GABRA1, GABRA6, GABRB1, GALNT2, GATA3, GATA6, GCHFR, GGA2, GLRA2, GLRA3, GMFG, GPC1, GPD1L, GPS1, GRB7, GRIN2B, GSK3A, GSTZ1, GTPBP10, H2BC15, HCK, HDAC1, HDAC9, HECW1, HERC5, HEY1, HIP1, HIRA, HMCN1, HMGB3, HMOX1, HOOK2, HOPX, HOXA2, HOXA7, HOXD3, HSPA1A, HSPA2, HSPG2, HTR3E, ID2, ID4, IDO1, IFNA21, IFNA6, IGF1, IKBKB, IKBKG, IL10, IL12RB2, IL13RA1, IL1B, IL6, ING3, INPP5K, INSIG1, IRF1, IRF7, IRGM, IST1, ITGB3BP, ITPKB, ITPR1, ITSN2, KCNAB1, KCNC4, KCNH2, KCNH4, KCNJ1, KCNJ14, KCNRG, KCTD7, KDM3A, KDM8, KIF27, KIF4B, KIFAP3, KLF15, KLHL4, KMT2C, KPNA1, KRT6C, KRT8, LACRT, LAMP1, LAPTM5, LATS1, LCAT, LDLR, LGALS9, LGALS9B, LMBRD1, LOXL3, LPAR3, LPIN2, LPL, LRP5, LRTM2, LTB, LYN, MALRD1, MAP2, MAP2K1, MAP2K3, MAP3K1, MARK2, MASP1, MCHR1, MDN1, MEF2C, MEIOC, MESD, MGARP, MGST1, MKKS, MLF1, MMD, MRPS15, MT1A, MTA2, MTMR2, MUL1, MYD88, MYLIP, MYO1E, MYO9B, NAA20, NAAA, NCKAP1L, NCR3, NDUFA12, NDUFV2, NFATC2, NGB, NKX6-1, NLRP10, NLRP2B, NOG, NOP10, NOP53, NPAT, NPR1, NR1H4, NR4A1, NSMCE3, OMP, OR10K2, OR13A1, OR1G1, OR4D6, OR4K5, OR51T1, OR5H14, OR6X1, ORC1, ORMDL3, OVCH2, P2RX3, P2RX5, P2RX7, P2RY13, PAGR1, PALS1, PASK, PAX3, PCDH8, PDE2A, PDE3A, PDE4B, PDHA2, PDK2, PER1, PEX13, PEX5, PFKM, PIANP, PICALM, PIK3CD, PIP4K2C, PKLR, PLAGL1, PLCG2, PLD1, PLEKHG5, PLXNA3, POLR3D, POU4F2, PPP2R5E, PRDM14, PRKAA2, PRKAG1, PRKCB, PRKCI, PRSS3, PRUNE1, PSD2, PSKH1, PSKH2, PSMB6, PTGR3, PTGS2, PTPN1, PTPRH, PUM1, QRICH2, RAB11A, RAB3GAP1, RAD23B, RAP1A, RASSF10, RBBP4, RBMX, RBP4, RC3H2, RERE, REXO2, RFX6, RGCC, RGL3, RGN, RGS4, RHCE, RHOA, RIMS1, RIMS2, RNF11, RNF112, RNF122, RNF167, RNF175, RNF207, ROR2, RPA4, RPS4Y2, RRP1B, RUNX3, SBNO2, SCNN1A, SCRIB, SCT, SDC4, SELENOS, SEMA4A, SEPTIN8, SERPINB1, SERPINB4, SERPINC1, SERPINE2, SESN2, SETBP1, SETDB1, SH3BP5, SHANK2, SHFL, SIPA1L1, SKA1, SKP2, SLAMF8, SLC11A1, SLC1A1, SLC22A2, SLC25A23, SLC25A42, SLC37A4, SLC39A10, SLC44A1, SLC4A5, SLC7A1, SLC7A2, SLCO4C1, SLFNL1, SLIRP, SLITRK3, SMAD3, SMAD7, SMARCA2, SMARCAD1, SMARCE1, SNCA, SNRNP70, SNRPF, SOS1, SPART, SPECC1, SPHK2, SPTBN4, SREBF2, SRSF9, STX16, SURF4, SUZ12, SVIL, SVIP, SYK, TACR1, TAF5, TARDBP, TBX21, TCF15, TEK, TFAP2C, TGFBR2, TH, THBS1, TLR4, TMEM14B, TMEM230, TMPRSS4, TNF, TNFRSF14, TNFRSF9, TNFSF14, TNFSF15, TP53, TPM4, TREML1, TRIM29, TRIM32, TRIM62, TRPC5, TRPM4, TRPV4, TSEN34, TTBK1, TXK, TYROBP, UBE2J1, UCP1, UGT1A4, UNC13A, UPF1, USF1, USP33, USP4, USP48, VPS18, VPS33A, VTN, WASHC2A, WASL, WDR74, WFDC8, WNT10B, WNT11, WNT2, WNT3, WNT3A, WNT5A, WNT7A, XCL1, XK, XKR7, XPO4, XPO6, ZBTB12, ZC3H12A, ZDHHC16, ZHX2, ZNF367, ZNF385A, ZP3, ZZZ3

Column: mmc5.xlsx-h_all_v2022_1_Hs_symbols-Unnamed_375
Genes (512): ABL2, ACOD1, ACP3, ACTN2, ACTN3, ADAM17, ALOXE3, ANAPC4, ANGPT1, ANKH, ANKRD2, APAF1, APBA1, APOA1, AR, ARF1, ARF6, ARHGAP6, ARHGEF15, ARHGEF5, ARRB1, ASF1B, ASIC1, ATOH7, ATP1A4, ATP2B2, ATP2B4, ATP5F1E, ATP6V1B1, ATP6V1G1, ATRNL1, ATRX, AUTS2, AZU1, B4GALT5, BAD, BBS4, BHLHE22, BIRC6, BLOC1S6, BMP7, BMPR1A, BRAP, CA4, CACNA1A, CADM2, CALM1, CALM3, CALY, CAMK2B, CARMIL1, CASP9, CBFB, CBLL1, CCDC39, CCL21, CCL24, CCL3L3, CCL5, CCNK, CCNT1, CD19, CD274, CD36, CD4, CD47, CDC73, CDH20, CDH24, CDK10, CDKL5, CELF4, CEP57L1, CEP68, CEP83, CHD7, CHMP4C, CHMP5, CHRDL1, CHTOP, CLEC12B, CLEC7A, CLIC6, CLMP, CLSTN3, CNIH2, COL2A1, COL6A3, COMMD9, CPEB4, CRIPTO, CTNNBL1, CUL7, CX3CL1, CYP2S1, DDAH1, DIP2A, DKK1, DLL1, DMXL2, DPF1, DPF2, DRD3, DRG1, EGR2, EIF4E, EMC1, EMILIN2, EP300, EPS8L3, EPX, ERBB4, ERC1, ERCC3, ESPL1, F8A1, FASLG, FBL, FCGR2A, FCHSD1, FCN1, FDX1, FES, FGD1, FGF10, FGFR1, FGFR4, FIGNL1, FLNA, FLRT2, FOLR1, FOXA1, FOXA2, FOXC1, FOXD1, FOXF2, FOXO1, FOXS1, FPR2, FRMD1, FXYD6, FYN, FZD9, GABRA2, GABRB1, GCG, GDI2, GGPS1, GIGYF2, GIT1, GIT2, GLA, GLIPR1, GNG13, GPC6, GPI, GPR137, GPR149, GPR25, GPS2, GPX1, GRAMD1A, GRAMD4, GRIN1, GSK3B, GZMM, H1-7, H2BC12L, HACD2, HAPLN2, HCLS1, HDAC2, HDAC9, HEPHL1, HEY2, HFE, HGF, HIPK2, HIVEP1, HMGN1, HNF4A, HOXA9, HPS4, HSPA1B, HSPA5, HTR2A, HTR3D, HTRA2, IFITM1, IFNA7, IFNB1, IFNG, IGF1R, IL10, IL13, IL15, IL18, IL2RA, IL6R, IMPACT, INCENP, INHBA, IQSEC1, ISLR2, ITGA1, ITGB1BP2, JAK3, JAKMIP2, JMJD6, KANK1, KAT6B, KCND1, KCNH3, KCNJ1, KCNJ15, KCNJ2, KCNK1, KCNK10, KDR, KIF15, KIF18A, KLF4, KPNB1, KREMEN2, KRT13, KRT17, KRT9, LAMA5, LAMC1, LARP7, LCP2, LEP, LGALS9B, LGALS9C, LHX1, LRP1, LTBP1, LTBP2, MACROH2A2, MAIP1, MAK, MAP2K2, MAP2K5, MAP3K1, MAP3K3, MAP4, MAPK8IP1, MAPKAPK5, MASP1, MBD5, MCUB, MED1, MEGF10, MEGF11, MEIS3, MESP1, METTL14, METTL16, MFN1, MFSD2A, MGST2, MMP9, MOV10, MOXD1, MRPL21, MRPS11, MRPS28, MSX1, MT1B, MTA2, MTFR1L, MTMR6, MYB, MYH9, NANOS1, NCBP2, NCKIPSD, NDUFV3, NECTIN2, NEDD4, NEK11, NFATC4, NFE2L2, NFIB, NFKBID, NFKBIZ, NLGN1, NLRC4, NLRP14, NLRP7, NODAL, NOX1, NPM1, NPPC, NPR2, NSG2, NSMF, NUCLEOLIN, NUMB, NUMBL, NUP35, ONECUT1, OR10K1, OR1D2, OR2H2, OR2V2, OR4D11, OR51A4, OR5H15, OR6M1, OR9A4, P2RX7, PADI6, PAFAH1B1, PAIP2B, PAK6, PARD6B, PASK, PAX5, PCSK1, PDE3B, PDE5A, PDHB, PDK3, PDX1, PFKP, PGF, PICK1, PIGR, PIK3CB, PIK3CG, PIK3R5, PIKFYVE, PIP4K2B, PIP5K1A, PKM, PKN1, PLA2G10, PLA2G3, PLCH1, PLEK, PLK1, PLK4, PLXNB2, PNKD, POU4F1, POU4F3, PPIA, PPP1R16B, PPP1R9B, PPP2R1B, PPP2R3A, PPWD1, PRCP, PRICKLE4, PRKAR1A, PRKCE, PROX1, PRR5L, PSMA1, PSPC1, PSRC1, PTPRJ, PUS1, PVALB, PXDN, RAB7A, RAD51, RAG1, RALGAPB, RANBP17, RANGRF, RAP2A, RB1CC1, RBFOX1, RBX1, RDM1, RELA, REXO4, RGMA, RGS7, RHBDD3, RHD, RHOU, RIPOR2, RND1, RNF180, RTL10, RTP2, RXFP3, SATB2, SBNO2, SCGB1A1, SCIN, SCNN1B, SEC16A, SEMA3F, SEPHS2, SEPTIN11, SEPTIN4, SERPINA7, SERPINB3, SERPINB5, SERPINB8, SF3B3, SH2D1A, SHC1, SHH, SHTN1, SIRT2, SLC10A1, SLC17A7, SLC24A5, SLC27A1, SLC39A5, SLC45A3, SLC9A8, SLC9C2, SMARCA4, SMARCA5, SMARCC1, SMURF1, SNAP25, SNCA, SNRPA, SNRPG, SNX5, SNX9, SOCS3, SOD1, SOX2, SOX4, SP100, SPARCL1, SPG11, SPPL2A, SRC, SSRP1, STAM, STX11, STX18, STX2, SULT1A4, SVBP, SYNE2, SYT11, SYT17, TAF6, TAL1, TCF3, TENM4, TESK1, TFAP4, TFG, THEM5, THY1, TIAL1, TIPE3, TMEM230, TMEM38A, TNF, TNFRSF14, TNFRSF1B, TNFSF14, TNIK, TP53I13, TP73, TRAT1, TRH, TRIM32, TRIM35, TRMT10A, TRMU, TRPC3, TRPV6, TSPAN33, TTLL13, TUBGCP6, TWIST1, UBE2V1, UBQLN2, UGT1A3, UHRF1, URAD, USP1, USP33, UXT, VDAC1, VEGFA, VILL, VPS11, WDPCP, WDR77, WHR1, WNK1, WNT3, WNT5A, WNT7A, XIAP, YTHDC2, YWHAE, YWHAH, ZBTB1, ZBTB16, ZC3H12A, ZDHHC5, ZEB2, ZIC2, ZNF304, ZNF473, ZNF629, ZSCAN25

Column: mmc5.xlsx-h_all_v2022_1_Hs_symbols-Unnamed_376
Genes (514): A2M, ABTB1, ACTN2, ACTN4, ACVR2A, ADGRG1, ADNP, AHNAK, AHR, AJUBA, ALDOB, ALX4, ANK1, ANKRD7, ANXA1, APAF1, APOA2, APPL1, ARAP3, ARC, ARHGAP10, ARHGAP22, ARHGAP25, ARHGEF10, ARHGEF26, ARID1A, ARL13B, ARV1, ATAD5, ATOH1, ATP1B1, ATP2B3, ATP6AP1, ATP8A2, AURKA, AVP, AZI2, BAHD1, BANF1, BBS2, BCAR3, BLK, BMAL1, BMPR1B, BMPR2, BNC1, BRAF, BRIP1, C19orf12, C1QC, C2CD5, CACNA1B, CALCR, CALHM3, CASP1, CCDC88C, CCL25, CCL7, CCNT2, CD2AP, CD40, CDC73, CDH22, CDK10, CDK14, CDK19, CDK5RAP3, CEACAM1, CEP295, CEP350, CFAP144, CFAP20, CFAP44, CFLAR, CHD7, CHMP1B, CHST3, CISH, CLCF1, CLEC12A, CLEC17A, CNIH3, CNOT1, COA3, COPS2, CRB2, CRIPTO3, CSPP1, CTDNEP1, CUBN, CUX2, CXCL12, CXCL17, CXCR2, CXCR4, CYFIP1, CYFIP2, CYP4A22, DAZ4, DDRGK1, DEGS1, DIAPH3, DIPK2A, DNAH17, DOP1A, DRC9, DTL, DTNBP1, DYNC2LI1, DZIP1, EAF2, EDNRA, EHF, EIF4EBP1, ENAH, ENO1, ENY2, ERCC4, ERP44, ESR1, ESRP1, ESYT1, EXOC1, EXOSC5, EXPH5, F2RL3, FADD, FAM149B1, FAM20C, FBXL15, FBXL7, FBXW8, FCAR, FCGR2B, FCN2, FER, FFAR4, FGA, FGF7, FGFR1, FGG, FLRT1, FMR1, FNIP2, FOXC1, FOXD1, FOXF1, FRS2, FSCN1, FZD4, GAB1, GABRA3, GABRA5, GABRB2, GALR2, GCAT, GCH1, GLI1, GLI2, GLRB, GLTP, GLTPD2, GPC5, GPER1, GPLD1, GPR26, GPX1, GRB2, GRIN2A, GSK3A, GTPBP4, H1-7, H2AC21, H3-3A, HEG1, HGF, HINT2, HMGA1, HNF4A, HNRNPD, HOPX, HOXA11, HOXA3, HSP90AA1, HSPA8, HTR2B, HTT, ID3, IFIT1, IFNA8, IFNG, IFT122, IFT38, IGF1, IGF2, IL11, IL13RA1, IL18, IL2RB, IL4I1, IL7R, IMPDH2, IMPG2, ING4, INHBA, INHBB, INO80, IQSEC1, IRS1, ISL1, ITGA2, ITGB3BP, ITGB7, JARID2, JMJD1C, KANK2, KCND2, KCNE2, KCNJ16, KCNJ2, KCNJ3, KCNK15, KCNK2, KCTD2, KDM2B, KDR, KIAA0319, KIF25, KIRREL3, KLF15, KLRK1, KNTC1, KPNA1, KPNA2, KREMEN1, KRT10, KYNU, L3MBTL1, LARP4B, LDLR, LEP, LEPR, LGALS3, LGMN, LIF, LIMK1, LMAN1, LMO3, LPCAT4, LPIN1, LRP8, LRRC46, LRRC8E, LTA, LTF, MACF1, MACROD1, MACROH2A1, MAD2L1, MAP1A, MAP2K3, MAP3K3, MAP3K4, MAP4, MAPK1, MAPKAP1, MAPRE3, MATN1, MCC, MCHR1, MED21, METTL18, MGST3, MIA3, MID1IP1, MKKS, MRC1, MRPS9, MS4A1, MSX2, MT1E, MT3, MTMR7, MTX3, MUSTN1, MYCBP2, MYEF2, MYH14, MYOD1, NABP1, NAIP, NANOS3, NCAPG2, NCKAP1L, NDOR1, NDST3, NF1, NFKB1, NHLH2, NLGN3, NME4, NOTCH1, NPR2, NR1H2, NRK, NSUN5, NT5E, NUP210, NUP214, NUP98, OR10A4, OR10G4, OR11H2, OR1F1, OR2A14, OR51A2, OR51G1, OR5K3, OSBPL3, P2RX2, P2RY1, PACSIN1, PATL1, PCF11, PCOLCE2, PCYT1B, PDGFA, PDK1, PDK4, PDYN, PEBP1, PEG10, PHLDB2, PI3, PICALM, PIGR, PIK3R1, PINK1, PIWIL3, PKD2L2, PKN1, PLA2G4A, PLOD2, PLRG1, PNPLA8, POLR2H, POLR3B, POU4F2, PPARD, PPBP, PPME1, PRKAG1, PRKAG2, PRKCA, PRKCQ, PRNP, PROX1, PRP4K, PRPF31, PRPS2, PRX, PSMB7, PSMB9, PSMC1, PTCD3, PTEN, PTN, PTPN11, PTPRM, PYCR2, RAB11FIP5, RAB3A, RAB5A, RAD51C, RAG2, RAP2B, RBP4, RELN, REST, RFPL1, RGPD3, RHBDD1, RHOA, RHOD, RHOT1, RIGI, RIMS3, RIOX1, RNF213, RNF34, RNGTT, RPL8, RPS11, RRM2B, RRN3, RRS1, RSPO2, RTF1, SAA1, SAGE1, SCG3, SCNN1D, SDC1, SEMA3B, SENP6, SEPHS1, SEPTIN14, SEPTIN2, SERP1, SERPINB6, SERPINB9, SERTAD1, SGK1, SHANK1, SLC10A2, SLC13A5, SLC24A4, SLC25A5, SLC35B4, SLC35D4, SLC38A2, SLC39A10, SLC4A1, SLC7A8, SLC9A8, SLIT3, SMARCB1, SMOC2, SMPD3, SNCB, SNRPA1, SNW1, SOCS1, SOCS5, SOD2, SORBS2, SORL1, SOX4, SOX9, SP8, SPC25, SPI1, SRPK1, STK11, STK24, STX10, SYNPO2L, TACSTD2, TAF5, TAF7, TAFA5, TAX1BP3, TBC1D22B, TBX5, TCF7, TFAP4, TFCP2, TFE3, THOC5, THUMPD2, TICAM2, TICRR, TLR4, TLR9, TMEFF2, TMEM165, TNFSF8, TNNI3K, TNNT2, TONSL, TOX, TP53, TPMT, TRIB2, TRIB3, TRIM25, TRIM5, TRPM2, TRPM8, TSGA10IP, TSLIG2, TSPYL2, TTBK1, TTN, TUBA4A, TUT1, TWSG1, TYROBP, UBASH3B, UBQLN1, UBR5, USP25, USP6NL, VAMP8, VANGL2, VCAM1, VDAC2, VEGFC, VPS28, WDR11, WDR91, WDTC1, WNT5A, WNT7B, XBP1, YBX1, ZBTB32, ZC3H12A, ZC3H7B, ZIC1, ZIC3, ZNF276, ZNF281, ZXDC

Column: mmc5.xlsx-h_all_v2022_1_Hs_symbols-Unnamed_377
Genes (518): A1BG, A4GALT, ABCA2, ABCB7, ABCC11, ABHD17B, ABL2, ACTB, ACTC1, ADGRA2, AICDA, AJUBA, AKIRIN1, ALDH6A1, ALS2, ANGEL2, ANK3, AP3B1, APAF1, APOA4, APOC2, APOE, APPL1, AR, AREG, ARF4, ARHGAP11B, ARID1B, ARL2BP, ARPC5L, ARRB1, ARRB2, ATF6, ATP1A1, ATP1B2, ATP2A1, ATRAID, AUH, AXL, BCAR3, BCL11A, BCL2, BEST1, BMP15, BMPR2, BNIP1, BNIP3, BRMS1L, C1GALT1C1, C1R, CACNB4, CALM2, CAMK1, CAMK2A, CAPNS2, CARD8, CASP8AP2, CAV1, CCDC22, CCDC88A, CCL28, CCL8, CCN1, CCN2, CCNP, CCT5, CD22, CD44, CD59, CDC14B, CDC42BPA, CDC7, CDK5RAP3, CEACAM1, CEP131, CFAP96, CFLAR, CHAC2, CHMP4A, CHRNA10, CITED1, CLEC5A, CNIH2, CNOT11, COBL, COLEC11, COQ8A, CORO1B, CRBN, CREB3L3, CRELD1, CTNNBIP1, CXADR, CXCL10, CXCL8, DAAM2, DCPS, DDN, DDR1, DDX23, DIP2A, DIRAS3, DIS3, DKK1, DLGAP5, DMTN, DONSON, DRC7, DUOXA2, DUS3L, EGR3, EIF4G1, EIPR1, ELAC1, ENO2, EPC2, EPOR, ERCC5, EXOC2, EXOC6, EXOSC2, EZR, FAM169A, FAR2, FBXO11, FBXO44, FCER1A, FER, FES, FGB, FGFBP1, FGFR3, FGFR4, FGR, FIGLA, FMR1, FOLR2, FOS, FOXK1, FOXO3, FRMD7, FSCN3, FXR1, FZD4, FZD6, GABBR1, GABPA, GABRA4, GAN, GARIN1A, GATA4, GBX1, GFRAL, GJB1, GLI2, GLI3, GNA11, GNG11, GNG13, GNG2, GPR27, GPR4, GPSM1, GRB7, GRIN1, GRM2, GRP, HAMP, HAP1, HCAR2, HCN2, HDAC2, HDAC3, HGF, HIP1, HMCN2, HNRNPA3, HNRNPU, HOXA1, HOXA13, HOXA4, HPD, HS6ST1, HSP90AA1, HTR2C, HYCC2, IARS2, ID4, IDE, IDH1, IDO1, IFNA10, IFNW1, IGF2, IGFBP3, IL13, IL13RA2, IL27RA, IL36B, IL6, ILK, IMPDH1, INF2, INPP5F, INS, ITGA2B, JARID2, JKAMP, KCND3, KCNIP4, KCNJ3, KCNJ4, KCNK1, KCNK10, KDM1A, KHDRBS2, KIF14, KIF2C, KIT, KLF11, KLF5, KLK14, KLK3, KLK5, KLK7, KPNA3, KPNB1, KREMEN2, KRT12, KRT17, KXD1, L1CAM, LACRT, LAMA1, LAMP5, LANCL2, LARP4B, LAX1, LEP, LGMN, LHB, LHCGR, LIG4, LIMK1, LIMK2, LMAN1L, LMO3, LMO4, LOXL3, LRRK1, LSM1, LSM14A, LUM, LYN, MAP10, MAP1B, MAP2K5, MAP3K4, MAP3K5, MAPK15, MAPK3, MARCHF2, MARK2, MATN2, MBTD1, MCM3, MDM4, MDN1, MED1, MESP1, MFSD2A, MKNK1, MON2, MORC1, MRPL20, MRPL58, MRPS6, MT1F, MT1G, MTCL1, MTCL3, MTMR4, MTMR6, MTR, MTREX, MTX1, MYRF, NACAD, NCKAP1L, NCOR1, NEDD4L, NEDD8, NEFH, NEIL1, NFATC4, NFKBIA, NFRKB, NIPA2, NOP53, NOTCH2, NOX4, NPAS4, NPM1, NPVF, NR2F2, NR4A2, NRG1, NRP1, NTHL1, NTNG2, NTSR1, NUF2, NWD1, ONECUT1, OPN5, OR10G7, OR11H2, OR11H7, OR1C1, OR2C1, OR2K2, OR51B4, OR5K4, P2RY6, PACSIN3, PAM, PAPPA2, PAX6, PAX7, PAXIP1, PCOLCE2, PDE4A, PDE5A, PDK2, PDPK1, PEX3, PGGT1B, PIGL, PIK3C2A, PIK3R2, PKM, PLA2G2C, PLEK, PLEKHA5, PLP1, PLPPR4, PLSCR1, POF1B, PPARG, PPIA, PPM1B, PPM1F, PPP3CA, PRAME, PRDM11, PRDM6, PRKAA1, PRKACA, PRKAR1A, PRKAR2A, PRKCB, PRKCD, PRKD1, PSAT1, PSEN1, PSMC2, PSMD1, PSME4, PTEN, PTPRC, PTPRO, PYCARD, QPRT, QSOX1, RAB11A, RAB15, RAB37, RAC1, RAC2, RAC3, RACGAP1, RAD51B, RALGAPA2, RANBP1, RAPGEF1, RB1, RECQL4, RELN, RET, RHOF, RHOQ, RIMS1, RNF10, RNF122, RPL13A, RPL35, SACK1H, SAMHD1, SAMSN1, SARM1, SCLY, SDC4, SEMA3B, SEMA3F, SEMA4A, SEMA6A, SERPINB7, SERPINE2, SERPINF2, SFTPD, SGCA, SGK3, SGO2, SH3BP1, SH3PXD2B, SH3RF1, SHANK2, SHB, SIRT1, SIRT2, SKA3, SKIC2, SLC10A7, SLC11A1, SLC11A2, SLC1A1, SLC26A11, SLC2A1, SLC30A1, SLC39A7, SLC44A4, SLC4A2, SLC8B1, SLIT1, SLIT2, SLITRK6, SMARCC1, SMG1, SMOC2, SNAI2, SNCA, SNRPB, SNURF, SNX4, SORBS2, SORD, SOS1, SOST, SOX10, SOX12, SPART, SPINK1, SPN, SRPK2, SRRT, SSNA1, STAM, STIL, STING1, STK11, STX5, STX8, STYXL1, SUMO1, SUMO2, SUPV3L1, SWAP70, SYT11, SYT2, SYT8, TASOR, TBC1D17, TBC1D4, TBL1XR1, TEK, TESPA1, TFDP1, TFPI, TFRC, THADA, TLR7, TLX2, TMCO1, TMEM38B, TMEM98, TNF, TNFRSF18, TNFSF11, TNS2, TPM3, TPO, TPR, TPRN, TRAPPC1, TRIM25, TRIM32, TSEN2, TUBA4B, TUBAL3, TYMS, UBE2J1, UBE2Q2, UNC80, USF1, USP14, USP25, VIL1, VPS13A, WDR48, WDR77, WNT11, WWC3, XCL1, XPO6, YBX1, YES1, ZCCHC3, ZEB1

Column: mmc5.xlsx-h_all_v2022_1_Hs_symbols-Unnamed_378
Genes (511): ABCC8, ACAA1, ACTA2, ACTB, ACVRL1, ADGRF4, AJAP1, AJUBA, AK2, AKR1B1, AMFR, ANAPC11, ANAPC2, ANXA2, AP2M1, APOA2, APP, AQP1, ARFGAP2, ARID1B, ARID4A, ARL6IP1, ATAD2, ATG16L2, ATG4B, ATG9A, ATP10B, ATP13A4, ATP13A5, ATP1A2, ATP1B4, ATP2A2, ATP2B4, ATP5PB, ATP7B, AURKA, AVPR1A, AZU1, BAD, BARD1, BBS4, BCL3, BCL7A, BDKRB1, BICRAL, BLM, BMP4, BNIP2, BOD1, BOK, BST2, BTK, BZW2, C14orf39, CALCA, CALD1, CALHM1, CALM2, CAMK1D, CAMK2B, CAMSAP2, CASK, CASP10, CAT, CBLB, CBLC, CBX8, CCDC51, CCL11, CD180, CD274, CD320, CD36, CD74, CDC14A, CDC45, CDC6, CDH1, CDON, CERS5, CHD7, CLASP2, CLDN25, CLEC6A, CNOT6, COMMD2, CRB2, CRTC1, CTU1, CX3CL1, CXCL10, CXCR4, DAZ3, DCPS, DDHD2, DET1, DGCR8, DGKI, DIAPH3, DICER1, DLEC1, DLL1, DNAJB1, DYNC1LI1, DYNLL1, EGR4, EHD4, EIF2A, EIF4G2, ENO3, ENPP2, ENTPD7, EP300, EPHA10, ERCC6, EXOC6B, F2RL3, F8A2, FCN3, FES, FGF10, FGFR2, FGFR3, FGR, FHL2, FKBP4, FLNA, FLT1, FNBP1, FOSB, FOXC2, FOXD1, FOXF1, FOXF2, FOXG1, FOXI1, FOXJ2, FPGT, FPR2, FZD5, GABBR1, GABRA5, GABRB3, GAPVD1, GATA6, GBX2, GCLC, GEN1, GGA1, GJB2, GLDN, GLI3, GLRA3, GNA12, GNPAT, GORASP1, GPER1, GPR149, GREM1, GRM5, GRPEL1, GRTP1, GSK3A, GSK3B, GSN, H2AJ, HAAO, HABP4, HDAC3, HECW2, HFE, HIP1R, HMGB1, HNRNPCL1, HOXA13, HOXA3, HOXA5, HOXB1, HPCA, HPS1, HPSE, HTRA2, HYDIN, IAPP, IDO1, IFI16, IFNA13, IGFBP2, IL15, IL17RA, IL1B, IL37, IL6R, INHA, INSIG1, INSR, INTS3, INTS5, ISL1, ITCH, ITGA3, ITSN1, JADE1, JAM2, JUN, KAT2B, KCNE1, KCNJ11, KCNJ4, KCNJ5, KCNK18, KCNK2, KCNN1, KIF18A, KIF2B, KLF15, KLHL25, KLK8, KPNA2, KPNA4, KPNA6, KRAS, KRT13, KRT6C, LAG3, LAMC2, LATS1, LBP, LEPR, LETMD1, LHCGR, LHX2, LIMK1, LIN28B, LMTK1, LRP6, LRP8, LRRC4C, LRWD1, LTO1, LY9, MACROH2A1, MADD, MAP2K6, MAP3K5, MAP9, MAPK1, MAPK15, MAPK7, MAPRE1, MAPT, MARCKS, MATN3, MBD4, MBD5, MBL2, MCHR2, MCUR1, MDH1, MED20, MEF2C, MET, METRN, MMP28, MPO, MRPS18A, MRPS5, MS4A2, MSI1, MT1G, MT3, MTMR2, MYC, MYCBP2, MYMK, MYO18A, MYO18B, MYO1C, NANOS3, NBAS, NCKAP1L, NEFL, NFASC, NFE2L2, NFU1, NIN, NINJ1, NKX2-2, NKX3-1, NLK, NLRP9, NOC2L, NOG, NOP53, NOTCH3, NRG1, NRGN, NSUN5, NSUN6, NTRK3, OARD1, OGDH, OGDHL, OGG1, OGT, OR13C9, OR1A2, OR2F2, OR2T2, OR3A1, OR4C13, OR51B4, OR52E8, OR6C65, P2RX2, P3H1, PAK2, PANX1, PAPSS2, PBX1, PBXIP1, PCSK9, PDE2A, PDE4B, PDE4DIP, PDK3, PEF1, PENK, PEX5L, PGAM4, PHKA1, PHLDA2, PI4KA, PIGB, PIK3CA, PITX3, PKMYT1, PKP2, PLA2G3, PLA2G4C, PLAT, PLEC, PLTP, PMAIP1, PML, POLDIP2, POLR2A, POLR3B, PPIB, PPID, PPM1F, PRAME, PRKAG3, PRKAR2B, PRKCD, PRKCE, PRKCQ, PRKCZ, PSEN2, PSKH1, PSMA5, PSMC3, PTEN, PTGDR2, PTPN1, PTPRN, PTPRZ1, RAB11FIP5, RAB12, RAB21, RAC2, RACGAP1, RAD51D, RALA, RANBP2, RASIP1, RBM20, RBM42, RCOR1, RDH8, RECK, RETSAT, RHOH, RIMS1, RNF115, RNF215, ROBO4, RPGRIP1L, RPL13, RPS27A, RRP12, RUNX1, RYR1, SAP30L, SARM1, SCAMP1, SCIN, SCN3B, SCNN1G, SCRIB, SDCBP, SDF4, SEM1, SEMA4A, SEMA7A, SENP1, SERPINB8, SFRP1, SIN3A, SIRT6, SLC12A1, SLC12A6, SLC17A6, SLC25A21, SLC25A31, SLC25A33, SLC25A41, SLC45A3, SLC4A1, SLC7A5, SLC9A9, SLIT3, SLITRK2, SMAD7, SMARCC2, SMG6, SMO, SNAP91, SNCA, SNCG, SNRPB2, SNX3, SORL1, SOX11, SOX17, SP100, SPHK2, SPI1, SPRY1, SPTBN1, SRCIN1, SRI, SS18L1, SSH2, STAT4, STAT5B, STAU2, STRA8, STX16, SUCNR1, SULF1, SUMF1, SURF6, SUV39H2, SYK, TAB2, TAF9, TARDBP, TBL1XR1, TEK, TENT5C, TERF1, TFDP2, TGFB2, TGFBR1, THBS1, TLK1, TM2D1, TM9SF2, TMPRSS15, TNFRSF11A, TP53BP1, TRAF2, TRAPPC9, TREM2, TRIB2, TRIM26, TRIM32, TRIM45, TRMT10A, TRPM3, TRPM8, TRPV1, TSKU, TTLL3, UBE2B, UCN, UNCX, UPF3B, USF2, USF3, USP28, USP45, USP5, VANGL1, VAV1, WDFY4, WDR11, WNK4, WNT2, WRN, WT1, YES1, YJEFN3, YTHDF1, ZCCHC8, ZDHHC13, ZDHHC17, ZFAND1, ZFP36, ZNF430

Column: mmc5.xlsx-h_all_v2022_1_Hs_symbols-Unnamed_379
Genes (505): ABLIM3, ACTL6A, ACTN3, ACVR2B, ADCK1, ADCY10, ADGRF5, AGFG1, AIF1, AJUBA, AK1, AKR1C3, AMBP, ANAPC2, ANG, ANK2, ANKRD17, ANXA1, AP1S2, APC, APOA1, APOA4, APOC3, APOOL, ARHGAP26, ARHGAP28, ATP13A2, ATP1A3, ATP2A3, ATP4A, B2M, BAIAP2L2, BAX, BCCIP, BCL6, BCO1, BCOR, BIN2, BLK, BMP4, BMP6, BMP8A, BMPR2, BNIP3, BOP1, BPNT2, C1S, CACNB2, CALM1, CALM3, CAPG, CBARP, CBFA2T3, CCDC22, CCL13, CCR2, CD209, CD28, CD81, CDC6, CDH19, CDH23, CECR2, CEP131, CFAP46, CFC1, CHCHD10, CHD8, CHST8, CIC, CIITA, CISD2, CLASP2, CLDN1, CLDN15, CLEC7A, CMPK1, CNGB3, CNTNAP1, COL14A1, CORO1C, CPAP, CRBN, CST7, CXCL1, CXCL12, CXCR1, CYP26C1, CYP4V2, CYSLTR2, DAZ2, DCP1A, DCPS, DDI2, DDX39B, DHFR, DKK2, DNAH12, DRAXIN, DYNLL1, EFR3A, EGLN1, EHMT1, EIF1AD, EPG5, EPGN, EPHA1, ERBB3, ERN1, ESYT1, EXOC7, EXOSC7, F8A3, FBLL1, FBXO5, FCER1G, FFAR4, FGA, FGF13, FGFR2, FGG, FIGLA, FKBP1A, FLRT3, FLT3, FNTB, FOLR3, FOXJ1, FOXO3, FOXP2, FRMD4A, FSTL4, FZD3, GABRA6, GABRD, GAS6, GBF1, GFAP, GFI1B, GGA2, GHITM, GJA10, GJB3, GLI4, GNA15, GNGT1, GORASP1, GOSR1, GPC5, GPER1, GPHRA, GPR31, GPSM1, GPSM2, GSK3A, GUCY1A2, GUSB, HAUS5, HERC5, HFE, HGF, HIF1A, HIPK2, HMGB2, HNRNPA1, HOXA11, HOXA5, HOXA6, HOXB2, HPN, HS6ST1, HSPA6, HSPB3, HTT, HYAL4, IFI35, IFNA14, IGFBP4, IL10, IL15RA, IL36A, IL6ST, ING2, INHBA, INS, INTS14, ISG15, ITGA3, ITGA4, ITGA5, ITGA8, ITGB1, IZUMO1R, JAM3, JUND, KCNJ5, KCNJ6, KCNK3, KCNN2, KCNN4, KCTD2, KCTD6, KDM4A, KDM5A, KIRREL3, KMT5B, KMT5C, KPNA3, KPNA5, KRT14, LACRT, LAMB2, LAPTM5, LATS1, LDLR, LDLRAP1, LEMD2, LHX1, LHX6, LIMD1, LIME1, LIMS1, LMAN1L, LMO2, LRP5, LRP8, LRRTM2, LY75, LY96, LYN, MAD1L1, MAGEA2, MAGEA2B, MAGEF1, MAP2K7, MAP3K11, MAP3K7, MAP6D1, MAPK11, MAPK3, MAPK8IP2, MAPRE3, MAPT, MBL2, MBP, MCTP1, MECP2, MED21, MED4, MEN1, MGARP, MINK1, MLST8, MRPL41, MRPS10, MRPS18B, MSH6, MSN, MST1R, MT1H, MTCL1, MTHFD2L, MTMR7, MTSS1, MUC1, MVB12B, MYC, MYO5A, MYO7A, MYRFL, N4BP2, N4BP3, NCOA2, NCOA4, NDNF, NECAB2, NECTIN2, NEDD4L, NEK3, NGFR, NIBAN2, NIPAL2, NKD1, NKG7, NLGN3, NLRP10, NLRP11, NME7, NNAT, NONO, NOTCH4, NPNT, NPRL3, NR1H4, NRP1, NSDHL, NT5C2, NT5DC3, NUP160, NUP54, OGG1, OGT, OR13D1, OR2F1, OR2L2, OR2T5, OR3A2, OR4C45, OR51B2, OR5P2, OR6C68, OR8B3, OTP, PAM, PARVA, PAXBP1, PCSK6, PDE4A, PDE4C, PDGFB, PDIA3, PDK4, PDPK1, PDX1, PGS1, PHF19, PHF20, PHKA2, PI4KB, PIK3CB, PITPNA, PKD1L3, PLCL2, PLEC, PLEKHF1, PLG, PLXNA1, PMAIP1, PMCH, PML, PMPCA, POLR1C, PPP3CB, PRDX2, PRKCE, PRKDC, PRKG1, PRKRA, PRKX, PRMT2, PRSS8, PSMC4, PSMD6, PSME1, PTPN1, PTPN2, PTTG1, PVR, QRICH1, RAC3, RAD52, RANGAP1, RAP1GAP, RAP1GDS1, RBFOX2, RBM24, RBPJ, RFX6, RHAG, RHOA, RIMS1, RINT1, RIPOR1, RNF10, RNF39, RPGRIP1, RPL11, RPL38, RPS27L, RRAD, RYR2, SAMD4B, SBNO2, SCAPER, SCIN, SDCBP, SEC22B, SEMA5A, SENP3, SEPTIN14, SERPINB9, SERPINF1, SET, SETD2, SH3RF1, SHH, SHTN1, SIAH2, SIRT2, SIRT6, SLC12A2, SLC25A12, SLC25A42, SLC35A3, SLC38A1, SLC8B1, SMAD3, SMARCD1, SMPDL3B, SMYD2, SNRPC, SNX13, SNX19, SNX6, SOCS5, SOCS6, SORBS2, SORT1, SP1, SPAST, SPEN, SPI1, SPINT1, SPN, SPTBN2, SRC, SREBF1, STIMATE, STK16, STMND1, STX10, STX19, STYX, SUCLG2, SUCNR1, SUV39H1, SUZ12, SVIL, SYT1, SYT11, TAF10, TBL1XR1, TESK1, TFE3, TGFBR2, TIMP1, TJP1, TKFC, TLN1, TLR9, TMEM100, TMEM53, TMEM67, TMEM86B, TNFSF11, TNFSF14, TNRC6C, TOMM40L, TPX2, TRAF6, TRIM23, TRIM32, TRIM72, TRMT1, TRMT6, TRPM4, TTPA, TTYH3, TUBB8, TXN, UBE2K, UBR2, UCHL1, UCP2, UFL1, ULBP3, ULK3, UPF3A, UTRN, VDR, VEGFA, VEGFD, VKORC1, VMA22, VMP1, VPS11, VPS51, VPS54, WASL, WDR93, WDTC1, WNK4, WNT3, WNT4, WNT5A, WWC3, XBP1, XPA, ZBED3, ZC3H4, ZCCHC13, ZDHHC2, ZMIZ1, ZNF304, ZNF592

Column: mmc5.xlsx-h_all_v2022_1_Hs_symbols-Unnamed_380
Genes (498): ABCA12, ABCB11, ABCF1, ABI3, ACBD6, ACER3, ACSL5, ACTG1, ACTL6A, ADAMDEC1, ADAMTS9, ADGRB3, ADIPOQ, AHNAK, AKR1B15, ALDH3B1, ALDOA, AMN, ANAPC4, ANK3, ANKH, ANKRD39, ANLN, AP1G2, ARHGEF5, ASH2L, ATAT1, ATF4, ATG2A, ATP12A, ATP4B, ATP8A2, AVPR1B, BAD, BLNK, BMP6, BMP7, BNIP3L, BRAF, BRCA1, BTK, C2, CACNA1H, CACNB4, CACNG7, CADM1, CALM3, CAMK2D, CAMSAP2, CAMTA1, CAPZA1, CARMIL3, CASC3, CASP2, CASQ1, CAT, CATSPER3, CAV3, CBFB, CBLC, CCDC69, CCL14, CCNB2, CD46, CDC20, CDK12, CDK13, CDKL1, CHMP4A, CHPF2, CKAP5, CLCF1, CLDN18, CLEC4D, CLN6, CNEP1R1, CNOT1, COMMD3, COP1, COPS7B, COQ9, CTC1, CUEDC2, CUL5, CXCR2, CXCR3, DCTN3, DDAH2, DGKZ, DHH, DHX32, DUSP16, DUSP7, EIF2B2, ELL2, EML1, EP300, EPHA3, EPHA6, EPRS1, EPS8L2, ERBB4, ERC1, ETV5, FAIM2, FANCM, FBXO11, FBXO17, FBXO31, FBXO45, FCER2, FCGR3A, FCRL6, FEZ1, FGB, FGF20, FGFR2, FGFR4, FHIT, FITM1, FLRT2, FOXE3, GAB2, GABRA1, GABRB1, GABRE, GARIN1A, GATAD2B, GCLM, GEMIN4, GET4, GFM2, GFRA1, GJB5, GNAI1, GNAT1, GPAA1, GPAM, GPR132, GPR149, GPR32, GPX1, GRP, GSK3B, GTPBP4, H2AC1, H2AX, HAND1, HAUS6, HCLS1, HELT, HES1, HEY1, HFE, HGF, HIPK2, HLA-A, HLA-DRB1, HMGB1, HNRNPA2B1, HOXA7, HOXB3, HOXB7, HPGD, HRAS, HSD17B10, HSPA1A, HTR3E, HYAL1, IFIT1, IFNA16, IFNG, IFT122, IGFBP5, IGHMBP2, IHH, IL10RA, IL10RB, IL17A, IL21, INO80D, INS, INSL3, INTS1, IQANK1, IQGAP1, IRAK1, ITGA5, ITGA8, ITGAM, ITM2B, JMJD8, KAT2A, KCNA5, KCNF1, KCNJ11, KCNJ6, KCNJ8, KCNK2, KCNMA1, KCNN3, KCNQ1, KIF1A, KIF2B, KITLG, KLF10, KLHDC2, KLK6, KMT2A, KNTC1, KPNA4, KRT15, L3MBTL1, LAMA4, LAMB4, LAMP1, LANCL2, LEF1, LEP, LILRA5, LOX, LPIN1, LPXN, LRP1, LTF, LUC7L2, LYN, MAP2K1, MAP2K3, MAP2K4, MAP2K5, MAP3K9, MAPK8, MAPK8IP3, MAPKBP1, MARF1, MAST1, MBP, MDM2, MESP1, METTL14, MFAP2, MIA2, MIIP, MLC1, MMRN2, MRPL40, MRPL42, MSX2, MT1M, MTBP, MTUS2, MUC12, MYO19, MYOC, NAA40, NANOS1, NCOA6, NDRG2, NECTIN1, NEO1, NEURL1, NFATC2IP, NFE2L2, NINJ1, NKX2-1, NME5, NOC2L, NOD2, NODAL, NONO, NOVA2, NPAS2, NR1H4, NR3C1, NR4A1, NREP, NRG1, NSUN2, NTNG2, OASL, OFD1, OGDH, OLA1, OLR1, OPA1, OR11H12, OR14I1, OR2B6, OR2T34, OR4C5, OR5T3, OR6B1, OR8A1, OR8U8, PA2G4, PACSIN3, PAG1, PAK5, PALMD, PANK2, PARP16, PATZ1, PAXIP1, PCNA, PDE4B, PDE4D, PDGFRA, PDGFRB, PEAK1, PELI3, PEX5, PHKB, PIAS2, PICK1, PIGM, PIK3CD, PIP4K2A, PLA2G2F, PLAAT1, PLCB1, PLS1, PLXNA2, PLXNB2, PMEPA1, PMM1, PNOC, PNPLA1, POLR3GL, POT1, POU4F2, PPP1CA, PPP1R8, PPP2R2D, PRAME, PRC1, PRKAG3, PRKCH, PRKN, PRLR, PROX1, PRR5L, PRRX1, PSMA1, PSMC5, PSME2, PTH, PTPN2, PTPN6, RAB1A, RAB3GAP1, RAB8A, RAP1GAP, RASA1, RASA3, RBBP4, RBBP8, REM1, RFC4, RGL4, RGN, RHCG, RHEB, RHOH, RIC3, RIOX1, RNF167, RNF4, RPL23, RPL26, RPS6KA3, RPS8, RPSA, RPUSD3, RRP8, RUBCN, RYR2, RYR3, SAC3D1, SCARB1, SCFD1, SCG5, SCGB1A1, SELE, SELENOS, SEMA3B, SEMA3G, SEMA4C, SEMA7A, SERPINC1, SERPINF2, SESN1, SETX, SF3B3, SFRP1, SFTPA1, SHOX2, SIRT2, SLC11A1, SLC11A2, SLC12A2, SLC12A3, SLC16A1, SLC17A8, SLC22A11, SLC25A36, SLC2A1, SLC39A8, SLC44A1, SLC6A20, SLC9C2, SLITRK5, SMAD4, SMARCD2, SMO, SMURF2, SNRPD1, SNX12, SNX9, SOCS1, SOCS5, SOX2, SPART, SPDYC, SPHK1, SPINK1, SPTA1, SRC, SREBF2, STAB1, STAP1, STARD3NL, STK3, STK32A, SYNE2, SYT4, SZT2, TAF1, TAF11, TAF9, TFEB, TFRC, TGFBR2, TGIF2, TGM2, THOC6, THUMPD1, TIGAR, TIMP2, TLE6, TMEM119, TMEM179B, TMEM59, TNFSF11, TNFSF4, TNFSF9, TNKS, TNPO1, TNS4, TOR1AIP1, TP53INP2, TRAK1, TRIB3, TRIM15, TRIM8, TSLP, TSNAXIP1, TTC21B, TTLL5, TULP3, TUSC3, TUT4, TXNDC5, UBL5, UMODL1, UQCC3, URM1, USP38, USP7, VAMP7, VEGFB, VGF, VHL, VPS35, VPS52, VTCN1, WDR91, WNT5A, XDH, XPC, ZDHHC12, ZFHX3, ZNF311, ZNF365, ZNF568, ZNF778, ZNF830, ZSCAN23
